Paper: PMC9257317
Gene lists read by software from the paper's tables and supplementary files (Rummagene). Names were converted to human gene symbols, whatever the organism studied; row order is not kept.

Column: cbm-19-850.nxml--The_possible_corresponding_variants
Caption: **Table 1**  Gene listAKT1APCATMATRBAP1BARD1BLMBRAFBRCA1BRCA2BRIP1CCND1CDH1CDK4CHEK2CYP1B1EGFREPCAMERBB2ERBB4ERCC1FANCD2FANCIMLH1MRE11AMSH2MSH6MUTYHNBNNOTCH1PALB2PIK3CAPMS2PTENRAD50RAD51CRAD51DRETSMAD4STK11TP53XPCXRCC1
Genes (8): BLM, BRCA1, BRCA2, BRIP1, MSH2, MSH6, RAD51C, RET
